Paper: PMC3638713 (part 17 of 31)
Gene lists read by software from the paper's tables and supplementary files (Rummagene). Names were converted to human gene symbols, whatever the organism studied; row order is not kept.

Column: OTT-6-447-S4.xml.xls-t-test_p-value_threshold_0_01-Unnamed_156
Caption: Health. The fold changes of genes that were upregulated in cancer are also reported (**Supplementary Table 4**)  The fold change of genes that were upregulated in cancer
Genes (2202): CDS1, RPS8, HSPB2, UNC119B, RAD23B, BCL7B, DSTN, NBPF15, COG5, ACTR1A, SLC25A13, ELP6, TMEM176A, ZNF778, CTDNEP1, PSAP, EIF4H, NIPSNAP2, RPL13, ARF3, ID1, SMG8, RPL29, SQOR, AMMECR1, RHOQ, PPP1R12A, MAP7D3, POLE2, SFXN3, CYREN, SLC34A2, BTN2A2, SNX10, DNAAF11, RPS23, NOL11, PIDD1, SETBP1, VAV1, GABARAP, BAZ1A, GAGE2C, MORF4L2, NRBP1, WDR82, CDK11A, MYL12B, MIIP, BCAP29, PPP1R15A, SOD2, EPHA7, PPM1G, DST, MFN1, HOXA4, EIF4A2, S100A11, ARHGAP45, DSN1, KLF8, PDE4B, SNX6, NFIB, PSG11, SKIC8, ACD, CSGALNACT2, GTF2E1, ATP5MC3, GAGE12E, RPL7A, SYNDIG1, TMEM186, CLCC1, DOC2A, CASP1, RRAGA, CNNM3, SMURF1, DHX9, TWF2, SMURF2, ID2, PCDHGB3, SLC49A3, YWHAE, CRIP2, PCDHGA5, MAP4, KCTD7, ATR, IRF2, SYNRG, SLC15A1, CAPN2, DSCAM, RYR1, MRM1, TXNIP, SELENOT, SSH3, SMAGP, SLITRK5, ARPC2, PTGES3, KDM6B, PRKCH, ZDHHC7, NCK1, KLHDC2, WASF2, CD81, XRCC5, ITGB3, SEL1L3, RSRC2, TSFM, NACA, LYZL6, APOC1, NSUN5, MINK1, PNN, XKR8, DPP4, POU3F4, GPR176, RPS2, TNFAIP1, PPT2, OPRPN, RPL24, CYBA, HGS, MAX, CHMP4A, FNDC3B, ENO1, TRIM3, LRRFIP2, YARS2, ELAVL1, EEF2, RPS9, ITPKA, SLC26A3, NUPR1, SOX15, SRPK2, GLUL, RPL9, CREB1, ARHGAP1, PDIA3, CSTB, EZR, STAM, KRAS, ORMDL2, GTF3A, PLA2G7, ANKRD34C, TNFAIP6, NREP, GRM5, TMEM47, MS4A3, LILRA3, ARL2BP, CTBP2, RPS17, TNFSF10, CHD9, ADGRA3, CYB5B, HELLS, HLA-DRB3, NCOR2, MMP15, CPA1, PCDHGC3, RBM8A, HSD17B1, NIPA2, IREB2, ARF6, SCRN1, VCAN, AFP, ZBTB18, AUP1, MYCBP, NBPF14, BCL2, PARP4, NOP10, B4GALT5, DIRAS2, CYBC1, KLHL24, AATF, EIF3F, MCM5, TIMM17A, ACTR2, RB1, NDUFAF7, VIPR1, CNBP, BHLHE41, PLD3, MATR3, DALRD3, RPS29, LGALS3BP, HSPD1, ABCF2, NPHP1, LAPTM4A, MTF2, PTTG2, IBA57, MPZL1, GAGE4, PCDHGA9, LBR, DLX2, LY6G6C, MAN1B1, PABPC1, PSD4, TNNI3, UPK3A, SPDEF, SCP2, MYOF, PFDN5, RBPMS, GAGE12C, REEP4, PPIC, SPON1, CLNS1A, TDRD7, LEPROT, GDNF, IRF9, FLI1, BMP2K, LPGAT1, ACTR3, TM9SF2, AVPR1A, CTNNB1, TCAF1, CST7, DYNC2I1, TAL1, SH3BP1, CAPRIN1, GRM7, B3GALT2, PLEKHA1, ICAM1, CTSC, CDC42, GOSR1, KSR1, PCBP2, ATP8A1, RNASET2, SERPINH1, MARCKS, METTL2A, VPS50, U2AF1, SP2, CSNK1A1, PCDHGB7, H2AZ1, GLB1, H2AZ2, STAG2, SSBP1, GNG12, SHFL, CD47, SMARCAL1, CYP1A2, CCL18, KLF6, LAMC2, OXSR1, ZNF350, TRIM37, RPL36AL, RUVBL1, COMMD4, INPP4A, MLLT10, PRRC2C, RPL12, TMA7, EIF3CL, YME1L1, RPL15, EDDM3A, CIZ1, GTF2IRD1, RYK, KDM4C, IFNGR1, ENOX2, CSF2RA, JAK1, SUV39H2, HOXB5, SNRPD1, SECTM1, TRAF4, SERBP1, FAU, PCDHGA10, SSRP1, DYNC2LI1, TMEM140, INTS13, MGRN1, DLG1, HTATIP2, CAMK2A, RECQL5, EEF1A1, RPS28, TRAP1, CTSB, ARL8B, BLOC1S5, PTGDR, CLEC7A, CLCN3, OAS3, KCNQ1, TDG, ANXA4, CREG1, MYB, ARPC4, PTPA, TREX1, TK2, RACGAP1, CTSS, PTGIS, YWHAZ, CPD, CMAS, TMEM243, RPS6, VOPP1, RPS3A, PSEN1, HSPA5, TSR1, KIF18A, RNGTT, GNAI3, ZNF623, CD9, LITAF, SBNO1, TUSC3, GM2A, TRAM1, CDHR1, GNAQ, TYMS, SPRYD7, PCDHGB5, BTF3, SCHIP1, PRKAR1A, CLASP2, B4GALT4, SIRPA, SEC62, MCUB, LTBR, VEZT, DNAL4, CEP55, FZD1, TMSB4X, SLC6A20, LDAF1, DDX5, RPS25, CORO1B, RTN4, GPX4, LSM14A, CETN2, PPP1R14B, STOM, CLIP2, CD300A, UBE2D3, MAPRE1, NAGK, EDEM3, CSDE1, ATG3, RPS19, ARF1, PLOD2, CLDN7, RPS21, BANF1, UBE3C, CAPZA1, DDR1, CDK5RAP3, HEXA, PCDHGC4, C5AR2, YIPF5, SET, TMEM135, ATP5MF, MSR1, APRT, RNASE4, CORO1C, NSF, ABCD1, TMED10, RPS16, FGFR2, SND1, ANXA2, BAZ1B, SPATS2L, FCGR2C, MORF4L1, GNL3L, FSTL1, EMG1, RPS7, EMC1, H2BC15, PURA, MYH1, ARPP19, PTPRK, TRMT112, FLII, FBXO34, DNAJC28, CTBP1, MMP3, MTDH, RPL41, EMC8, FGFR1, SNRNP200, ATP2A2, OR7A10, EOLA2, PCDHGA11, MOBP, ATP13A3, NCK2, GAGE12H, MCFD2, CHD5, JOSD1, IFI27, ERGIC3, NR2F2, CASP4, RIC8A, RIF1, GTF2A1, POLR2J2, GAGE12J, RIMS2, ANXA7, DGCR2, NDUFAB1, TRADD, MLST8, DOK4, TIMP1, NBN, EHD1, PRELP, ANKRD12, LUZP4, YBX3, EIF4A1, NR1H4, EPS8, TAF13, SPG11, GAGE12G, ITGB1, PRDX1, RNASEH2B, RPL23, PFN1, TM9SF1, TGIF1, RPL37A, ATP5MC2, PCDHGA3, EPS8L1, DAZAP2, MLH1, MAP3K7, RAB14, ITFG1, EEF1G, TMEM184C, ACP1, TAX1BP3, AKR1B1, PGAM1, TCF25, ATP2B1, HOXA10, TMCO1, SDCBP, MDFIC, TES, PSMA3, TMEM258, SEC61G, GALNT1, IRAK1, SKA1, EMC3, ADAM28, ACP2, SAP30BP, GORASP2, C1QBP, DDX23, POGK, TRIM5, NCOA4, MYO1D, PCDHB13, HSPE1, JUN, CNOT1, ZNF217, C4orf46, RND3, HMGN4, ATP6V0C, PCDHGA2, SPCS2, HSPA13, RPS5, EBF2, ARMC9, TKT, PPM1D, PGRMC1, SWAP70, ADAM10, CYRIB, RPL8, SERPING1, IL26, PYGB, RAB22A, BMI1, KRT6B, HLA-A, PHTF1, GRN, COPZ1, THOC5, ZNF267, SPON2, OLR1, CDH6, GULP1, PTPN1, KDELR2, PTMA, PIGT, SYCE1L, DCAF6, PABPC3, PPP4R1, PRDX6, ZHX2, ZFR, DYNLL1, BHLHE40, GPR35, RPL28, PDGFC, PERP, ALDH1A1, GP6, IARS2, ERP29, UNG, POMT2, USP8, NBR1, IDH3B, PTTG1IP, GTSE1, DHX40, HSPA1L, ZNF589, COG8, NOL3, CD46, SPEG, NME1-NME2, PSMB9, UBB, NCKAP1, BLZF1, IFT22, C11orf24, PCDHGB6, HAS2, MRM2, MED1, ANKFY1, KRT18, HNRNPAB, PSMC1, GRB2, KRT19, ESD, LRRC42, SRD5A1, ADGRB3, SOAT1, BBLN, ATP5PD, DYNLRB1, MALT1, RAB3GAP1, UFD1, ZNF23, OAS1, SLCO1B3, ITGA3, PSME2, DSTYK, EVL, USP22, ZSCAN12, ABI1, CTSL, POLR2C, SMARCD2, RPL37, LRRFIP1, EIF4A3, KRT7, LHCGR, SLC25A37, DAPK3, SRSF9, KPNA1, HNRNPC, GLRX2, NNMT, IGFBP7, HNF1A, HOXB9, TAPBPL, CANX, COPS8, FLOT2, NKIRAS2, TLE4, MACROH2A1, VEZF1, RPS27A, PNMA8A, SHOX2, KBTBD2, PCDHGB4, ENDOU, CD59, LASP1, CASK, SPARC, PDE6B, RINT1, EIF4B, GAA, FTO, ELAC1, MED16, COPS6, CIB1, GALNT11, ADAM17, MAP1LC3B, GAPDH, SLC35A5, WDFY3, PTP4A2, DNAH3, CDK2AP1, CTAG2, KCNAB3, H6PD, MBD4, PHB2, MAPK3, EIF4ENIF1, SERF2, CCDC91, HNRNPA1, MEAK7, GUK1, RARS1, RBMY1F, ALDOA, RBBP7, RPS15, ELOC, TFPI2, TRD, LPCAT1, POLR2B, RRAGC, SLC38A1, ASAH1, GSAP, NARF, NBPF11, OAZ3, ZNF207, TAX1BP1, HSPB1, FBXW2, PDCD10, GABARAPL2, TPSAB1, TOMM70, SMARCA5, ATP6V0A2, MAPK1IP1L, COX4I1, BAMBI, BICD1, GPR68, RIOK3, P4HB, AMZ2, KANSL1L, LAPTM4B, TRIM22, CASD1, IL5RA, SCN5A, ZMAT3, RRM1, TMED2, DSC2, RSL24D1, CHMP1B, GNAL, STAT1, CLU, NCR2, TNFSF13, BRD3, MGST3, LPAR2, HFE, PHC2, VCP, TUBB4B, WDR45B, FN3KRP, GLRB, RWDD2A, SLC15A3, RP2, C11orf58, LYN, CALU, FERMT2, TPR, PSME4, AVL9, PSMA2, ISG20L2, DUS2, IL4R, OVCA2, ORC6, DMC1, GAGE8, RBM48, TJP2, TOB1, ARL1, GAGE6, SLC25A3, NBPF10, NAP1L4, PTPN6, HSFX1, EIF5A2, TRAF6, NLGN1, CDIPT, RPS24, ABHD11, RPL17, FZD10, TPP2, TM4SF5, MACROH2A2, THRB, PSMC2, NOL4, LRP10, TGM1, RETREG1, NEU1, RAB1A, HLA-DRB5, ITGB8, DAPK1, NMI, C6orf120, CTCFL, YWHAB, HSP90AA1, RAP1B, PNMA2, GAGE5, DCTD, TASOR2, FBXL5, ADK, KRT10, SERPINE2, PRP4K, HMGA1, GNG5, ARHGEF10, PDGFA, NR4A3, ZFP36L2, ZNF780B, S100A6, RPA1, LAT2, ANXA1, RNPEP, ASTN2, ANK1, GOLGA2, UQCR10, PWP1, SNX7, TRIP12, AAMP, NUCKS1, STXBP2, RAN, FN3K, GDE1, POLG2, PLXNC1, ANP32A, CBFB, HLA-C, TXNDC9, SMPDL3B, RFPL1, MAP4K4, CHMP5, RPLP2, PRPF40A, SRP72, CRYAB, CD58, SHOC2, RPS10, LMAN2, WASF1, PSMB4, SYNCRIP, LRRC49, RPL13A, KCNS1, NF2, EREG, FRYL, TTC9, LCMT2, POU5F1B, RRP9, ETS1, EIF5B, STIL, DDB2, SARAF, NPM1, ARPC1B, IL4, LPCAT3, ZDHHC4, GGA3, SLC2A8, PPIA, TMX1, PECR, ACIN1, HNRNPA1L2, ATP4B, CPNE7, THEMIS2, KCTD3, MTNR1A, CNOT8, MMADHC, EIF1, WWP1, RABL2A, POLE3, ANKMY2, MTMR6, RAD51, FUBP1, PAFAH1B1, NBPF8, RPS18, TMEM87A, RFC5, TRMT61A, DRC11, CSF2RB, KMT2A, GAGE2A, AP2M1, AGPS, UBQLN3, SCARB1, NUP107, SPAG7, GTPBP4, ZNF337, RPL5, CPOX, BIN1, FSTL4, TNXB, CAV2, DYNC1I2, HNF1B, NAB2, UBC, DDX47, DYNLT1, MYOZ2, TANK, PRMT1, ZBTB20, TPK1, PDIA4, PRMT2IP, UQCRC2, ACRV1, GPX1, THOC6, CALR, RNF13, RPS3, EEF1D, RBMY1A1, EIF4G2, SLC1A3, ST8SIA1, VPS4A, CAP1, PPP2R5D, PEX5, ORC4, TEX12, BAG6, TOPBP1, RPS27, A4GNT, PES1, WSB2, NDUFB5, OR1A2, DYRK2, CAPN7, KPNB1, XPNPEP1, VPS35, HSFX2, BLVRA, HPCAL1, RTRAF, ADCY7, SIGLEC7, CNTNAP3B, ANKRD40, HSPBP1, ABCA4, HSP90AB1, PLSCR3, ID4, TRA2A, RALB, LUC7L2, HBS1L, NACA2, DNAJC10, INSIG1, DESI2, TUBA1B, DCLRE1C, ZNF862, TOR4A, OSBPL11, CTSD, COX7C, CYB561, TGFA, DNAJA1, ARL6IP5, LRRC40, CEP170, SSR2, RHOT2, HNRNPU, RPS26, SCGB1D1, SBF1, KCNB1, MKRN1, H3-3A, PAPOLA, GNAS, HLA-DPB1, TBC1D12, ERN2, HIGD2A, HERPUD1, CACFD1, BTRC, DUOX2, KIAA0930, RPL10, HSBP1, LGR4, RABL2B, PRKACB, RBMY1B, PCDHGB2, NIBAN1, DDOST, NME1, SRI, FEN1, ATP5F1B, ANXA11, ZFAND3, HMGB3, TERF2, TVP23B, KDM5B, HSPB8, SLC9D1, AMACR, DAZAP1, TRIM38, DAZL, MYL12A, SRPRA, CCT7, TREM2, TMSB10, SPP1, PRIM2, GAS7, FYB1, TWF1, RARRES2, MR1, EIF2B1, SIGLEC8, MMP7, TXLNG, CAPN1, ADAM22, TMED9, HLA-B, TP53, AP4S1, GALNT14, PLSCR1, RACK1, HSP90B1, KCTD12, S100A10, SEZ6L2, CALM2, ZNF254, CCNC, GNB2, PIWIL2, PARK7, RBBP4, TIMM22, CNIH4, LTC4S, IL13RA1, PCSK6, ALOX5, TGFB2, STAT6, PXDN, RHBDF1, GAGE2E, PLCH1, SOX4, HSPA4, RPL38, NAB1, STARD3, NME2, VAMP8, POMP, PPP2R5E, MET, CHMP2B, BACH1, TGM2, DLGAP1, LCN2, LEMD3, U2AF2, UGT2A3, INVS, GRIN2C, BCAT1, KCNJ16, TSPAN4, CBX5, RPL7, PITPNA, EPN2, PLBD1, RANBP1, DSG2, MFSD1, TBL1XR1, TAF7, TMEM100, LAMB1, CBX3, SRP14, KHDRBS1, BICD2, NPEPPS, OXR1, STK24, MTCH1, LPP, RPL39, ATP6AP2, RBMY1D, NECTIN3, TNFRSF10B, FGF2, PPP1CB, CLTA, GINS3, PPP2R1A, KRT8, ELF3, KIF5B, DCTN2, PSMD4, NGLY1, MAD1L1, RPL23A, NBL1, FAIM, IFNAR2, PFKP, ROCK1, SRPRB, ACTG1, OGFOD3, ISCU, AHCTF1, IKZF5, HIF1A, CNOT7, ABHD5, HMGN1, G3BP2, POLR2G, RNF34, RHOA, BIN3, COQ9, CACNB1, PEX13, CDCA4, PLAGL1, PPIL2, ATP2C1, PLAAT3, STOML1, CD2AP, R3HDM4, TRIP11, HLA-DRB4, HINT1, NLGN4X, GRAMD4, RPL18, MSRB2, MAPK9, AP2B1, SQSTM1, VARS1, TIA1, CCT3, SLC38A2, CELF1, PSMD7, ECH1, TNFAIP2, LGALS3, SNRPB, FAS, PTK7, FDPS, CBX6, HTR1E, PCIF1, CDH2, SDHA, MIOS, RBP1, NPC2, AHR, CASKIN2, CXCR6, KCNAB1, FLOT1, ENAH, SPATA7, ENGASE, RAB5A, ZNF614, EHBP1L1, CLDN4, SEC11A, TUBA1C, THOC7, GUSB, ST14, TMBIM1, LRCH4, STK10, EIF4E2, LECT2, GPC4, ANXA5, SMCHD1, TMEM51, GDF11, COPA, THUMPD1, YIPF4, TNFRSF11B, PON2, EPB41L2, COPB1, ABCD2, ABCF3, CRELD1, BBX, PFDN4, RYBP, HSPA8, PCDHGC5, BIRC2, INPP1, COX6C, PPP1R2, RB1CC1, RPL32, HLA-F, SLC44A4, MON1B, CAMK1, MED17, HNRNPD, SNRPE, RPL3L, CEP97, LZTFL1, HLA-E, SH2B1, TYMP, SERPINA1, PPARD, CAMK2B, DDX52, NBPF9, NDUFA5, UBA52, MINDY2, MYD88, TBC1D5, HRH1, LYRM9, EMP1, SGCD, MGAT4B, HLA-G, SSR4, COIL, MFNG, PPT1, DDAH2, KCNMA1, STAG3, APP, ERCC6L, ZNF197, PDIA6, TMED3, LSR, GCLC, CTSG, HNRNPK, PSMB1, ZC3H13, UBE2D1, PDLIM1, CCZ1B, VPS35L, PICALM, BCAP31, WASHC4, ARHGAP29, RPL19, C1orf56, PPP1CA, TFPI, PAIP1, LPXN, TMEM134, FAM120C, TRIOBP, NT5C2, ITM2B, RCN1, TNFRSF10C, ZNF93, GBA1, FLRT3, VAV2, DUSP10, ERH, PPP1CC, LTBP3, ADO, CYP2E1, C1QTNF3, DOK3, NOL8, CFAP69, RPS15A, CXADR, FASTK, CYP2A6, RAB8A, DR1, IL6R, SGPL1, TCTN1, MYDGF, PCDHGA1, PKD2, FAM120A, HMGN2, HLA-DRB1, CKLF, CLTC, CTDSPL, LEPROTL1, CYFIP1, ILK, ITPR3, CD96, HGSNAT, GLRX3, RPL34, PKM, CLDN3, LMNA, PPP4C, CAPNS1, SIGLEC1, AGBL5, CDK11B, FUS, CARS2, RPLP0, NOC3L, TNFSF12-TNFSF13, ABCG1, SYNGR2, RPS14, BTN3A3, BICC1, ATP2B4, HCFC1R1, CDC27, GLRA3, GPS2, FBN2, KRT36, CAST, HAUS4, SIX1, RRN3, WIPI1, SDF4, EXOSC8, UTP14A, GZMB, PCDHGB1, ZNHIT3, RECQL, SEC61A1, DEDD, PSME1, POU5F1, DERL1, YIPF3, PTPN11, TPBG, SERINC1, FCF1, LMAN1L, REPIN1, TLR7, PRKCI, GABPA, MFN2, KLK2, HLA-DRA, RNH1, PF4V1, NBPF12, APOBEC3C, RPL22, CLN3, MRPS27, ZDHHC13, RPN2, RNF130, FEZ2, GAS2L1, RPS13, CAVIN1, NDUFB4, ARPC5, IQCJ-SCHIP1, SOX9, SYCP1, TRPC1, RAB40C, TNFAIP8, GNG13, ZNF3, MYH6, EEF1B2, UGCG, AARS1, ITK, PMP22, AKR1C1, C1QB, DNAJC9, YBX1, COL19A1, USH1C, TSC22D1, ZDHHC3, TBL2, YWHAH, NDC1, SMAD5, SH3BGRL3, RAP1A, NXN, GRSF1, CENPA, ADRA1A, RAB5IF, FAT1, ARAP2, ZNF675, GAGE12D, GNAT2, TPM1, CNPPD1, HEXB, WNK1, UBE2E3, LOX, MVP, CST3, RHEB, ABHD17B, WDR11, EDNRB, ACTB, ADAM9, CD24, SNX3, CELF2, RNPS1, WAPL, HNRNPDL, MTMR2, UBE3A, GAP43, PGAP2, DARS1, DMRT1, VCX2, DCBLD2, SAP30, FNDC3A, LIMS1, PPCS, SMARCE1, CREBL2, KIDINS220, TFG, ADGRG6, USP25, IGFBP6, NUP210, RAB31, FXR1, MORC1, SLCO4C1, PEMT, EIF3B, SLC75A1, HMGB1, NBPF1, KLHL20, RPLP1, SCAF11, PTPRE, CHD2, NDUFS5, GTF3C1, RPN1, KANSL2, VCAM1, PCDHGA4, ZMIZ2, XPO7, POLR2J, PHIP, SPSB3, BCKDK, PTK2B, CUL1, APMAP, PSMA7, METTL2B, TOR1B, SRSF1, MDH2, PHF3, ANKLE2, PPP2R3A, SNU13, UPK1B, GAGE1, GFPT1, PRKAG1, RPL31, CTPS2, PSMD12, GCFC2, RPL26, TRPC6, LAMC1, RIN2, RASSF7, HNRNPA2B1, KLF1, RAB21, SEMA3F, NPRL2, FCER1G, RGS1, RBMY1J, GLOD4, CTRC, CACNB3, HIGD1A, DOK1, SFN, RAB5C, CNTNAP2, TICAM1, ERAP1, PCNP, WIPI2, LGALS1, ISG20, CUL3, MILR1, CSTF3, PRB1, RPL27, QPCT, ADAM12, MOB4, PPFIBP1, PPP3CA, ATP6V0D1, SIAH1, NEMF, PHOX2A, HEBP1, ZFX, ADNP, OXA1L, CERS2, APOL1, STX2, RASA1, MSL1, RPA2, GSC2, PSMD3, ACSL4, CSNK1D, NUDC, BCAN, NIPAL2, SCAMP3, TSPO, ATP11B, LRP8, C1RL, TUBA1A, CYB5R3, EMC6, VMP1, LAMP2, SGCB, UBXN4, RPL27A, ATP5PB, LIPA, GAGE12I, RAB3GAP2, MBNL1, DHX15, NEUROD6, SUMO2, CCT2, GLUD2, WDR1, TPT1, BZW1, PGGHG, PAK2, POLH, CHCHD2, RPL4, HBE1, IMPACT, SACS, CHL1, VPS28, SLC3A1, EIF4G1, DDX41, GATAD1, MARCKSL1, TAPBP, CACYBP, SYNE3, GLT8D1, DLD, PKP4, CCZ1, MLNR, TMEM123, TRRAP, RPS27L, M6PR, SCG5, PSMD2, SLC52A2, LYRM4, KLHDC10, ATRAID, CD44, NFKBIB, XRCC6, ALCAM, SLC37A4, SKAP2, EIF3M, ATP6V1F, IL12RB1, CD164, DBR1, RPS12, OAZ1, LDHA, AGFG1, NOTCH2, ARL4C, ABHD2, CHMP1A, ERGIC2, ZNF143, CSTA, NDUFB2, TSR3, EGFL8, SNX13, PLCL2, PTBP1, RPL10L, H1-0, CITED2, MSN, SULT4A1, ELF1, EOLA1, CREB5, IMPA2, KIF1A, HADHA, PCDHGA7, CHCHD3, COX17, RPS11, TMEM43, CCDC22, DDX3X, MED13L, KCTD2, F2RL1, SKP1, WNT5A, SLX1A, TUBB, YIPF2, TPD52L2, ZZZ3, ESYT1, NKX2-5, STX4, PROS1, MYL6, GAGE12F, RTL8C, UBA3, LRRC8B, FRMD4B, KRCC1, PCDH11X, TAGLN2, WRAP53, RPL3, BTN3A2, COX7A2, CHN2, SDC2, CDC5L, UGP2, SLC7A11, AGRN, PADI4, DUT, KAZN, SUCO, ALG5, OSBPL10, VGLL4, RNFT1, CLIC1, RNF41, SLC4A7, CCT5, MAN1A2, MSLN, COL13A1, PDCD6, SLC7A6, GJB4, CDK10, RPL11, CCT4, SCD, SMARCA2, PDS5A, KDM3A, HIRIP3, LSM5, ENO2, TAPT1, RAP2B, GAGE2D, DAP3, CNOT4, MTMR1, ACHE, MOCS1, GUCY1B1, KRR1, STAU2, PUM2, PRDX4, MACO1, GDI2, CDR2, SIRT7, TLK1, ABCC4, EIF3C, TPSB2, ZNF783, CAMSAP1, KCNE4, CLIC4, DNAAF8, BCL11A, SYPL1, PSMA1, USP7, MBD2, PCDHGA6, PPP2CB, FKBP1A, UFM1, MAPKAPK2, ALOX5AP, RPL14, TUBA3C, JTB, EID1, ELOVL6, HPS4, GOLT1B, VPS13C, POLR2E, PDPK1, GAD2, CRK, ZNF780A, STS, XPO1, ZKSCAN1, KCMF1, SYMPK, RPL35A, HTATSF1, DNAJB9, DDX11, UBE2I, APLP2, KLF4, STK38, PDLIM3, NUBP2, HAL, PUM1, JRK, HLA-DQB1, CNTN6, SPOCK3, NGRN, POLD2, H1-1, TYROBP, SMAD4, PRKCSH, ECT2, FAM131A, DNAJC1, CD27, SCGB2A1, TSG101, PKP3, SEC22B, RPL6, UBE2L3, SLC39A1, EFHD2, ELF4, CUX1, DPH1, PPIB, BTBD1, PRDM2, ARPC1A, RPL18A, GCOM1, FUBP3, SINHCAF, PGK1, ARL6IP1, MINAR1, PLOD3, TNFRSF12A, CDKAL1, DTNA, VWA5A, PHB1, LAPTM5, OSGIN2, CIAPIN1, APOA1, GNS, PSMC4, PLA2G10, TMBIM6, MBL2, CPSF4, ZNF609, IQGAP1, RAB20, MRPL33, TNFRSF1A, OS9, WDR48, CACNB2, PSMB8, BCL2L1, GTF2H4, ABCA1, PCDHGA12, SENP3, ZSCAN31, PAM, DNAJC16, NF1, PLXNA1, RBMS1, B2M, RO60, PSME3, IL36RN, CFL1, QKI, IFNGR2, AHNAK2, MKRN3, SEC23A, TMEM176B, EIF3D, IFT57, ZNF263, TMEM126B, SLX1B, TP53BP2, MASP1, PTPN12, ASXL2, YWHAQ, C3, BAZ2A, NPY2R, COQ7, METTL9, COPB2, PI3, MICALL2, PSMD1, OVOL2, ZNF638, COL4A3, ODC1, THPO, RIT2, MAP2K4, PRPF8, GNB1, PBX1, TM6SF1, GIP, GGCT, ARHGAP26, TXNDC5, SDHB, PCID2, SPCS1, CTSZ, CDKN1A, TINAGL1, ACLY, NUP85, C10orf95, DIAPH1, INSL4, TUBB6, SPINT2, ZNF426, PDF, SAFB, CXCR4, NR2C1, TSPAN1, FTH1, RABGEF1, PLS1, VIM, UBAC1, TOMM7, ABCC3, MLF1, FCAR, CRHR2, TSPAN3, MYLIP, TRMT9B, RCBTB2, SPAG6, TAOK2, GPBP1L1, AHNAK, CA11, VAMP3, PSMB3, COX6A1, MEX3D, SATB2, PDC, CNP, ZFAND5, ATP11A, GSTP1, FKBP9, RPL35, SLC25A31, PA2G4, DNAJB6, NR6A1, SLC35A2, ZNHIT1, HNRNPL, COPS7B, CTNNA1, CMTM6, FAM89B, SUN1, ABCB11, NOVA1, ADCY2, OPRM1, NOL12, SSR1, UBE2NL, MIF, GPR65, GTF2I, NME3, TAP1, PSMC3, DPYSL4, MZT2B, GAGE7, RPL30, MCL1, SLC16A3, MOB1A, HS2ST1, RPS20, ASRGL1, SF3B1, SMARCA4, NONO, THAP10, PITRM1, FHL1, SERPINB1, HLA-DPA1, H2AC25, RBCK1, VAT1, ATP6V0E1, RFC1, BMP2, TSC22D2, TPI1, HDAC3, ZFP36L1, PCSK2, PALLD, IKBKE, RPSA, CCND2, SLC18A2, MAGT1, ZNF250, MITF, CXCR1, MRPS18B, DKC1, CXCL6, PLCG1, SEPHS1, H3-3B, EWSR1, MADCAM1, DSC3, PDE4D, DOCK9, CFAP20, WFDC2, RAB7A, LAIR1, CD63, CAPZB, GPNMB, LIN7C, UBE2E1, ZNF710, FAXDC2, ELAC2, LYZ, SEMA3D, RBMY1E, PCDHGA8, TMEM208, SNAP23, RNASEH1, CAPZA2, ZFP30, HS3ST1, FEM1B, CYP3A43, FKBP8, RAC1, CAPG, KARS1, ASNS, RNF111, ARL4A, RAB6B, ZBTB14, C6orf62, SNAPC3, SLC16A4, NCOA3, ARPC3, CFB, EMP3, FUT8, AKR1C2, SRP9, TMEM248, SPTLC1, CCL23, CIAO2B, HUWE1, TUBB3, CCDC90B, TAF1B, EIF2AK2, USP3, ITGB2, SCO2
